Paper: PMC6196259
Source: Rummagene, which extracts columns of genes from supplementary tables. Genes are given as human symbols even where the study used another organism, and not in the table's order.

Column: Table_1.XLSX-GenesIdentified-Unnamed_1
Caption: used to filter bad arrays (19). One sample (GSM1672285) was excluded at this cutoff (**Supplementary Excel**)  Click here for additional data file
Genes (5): HLA-DQB1, MX1, NEDD9, RSAD2, XCL1
